Paper: PMC6620355
Gene lists read by software from the paper's tables and supplementary files (Rummagene). Names were converted to human gene symbols, whatever the organism studied; row order is not kept.

Column: 41598_2019_Article_46468.nxml--Gene
Caption: The expression of **1**  List of genes analysed in the study, their functions, and the TaqMan Gene Expression assays used in the expression experiments (Life Technologies)IL12AIL21NFKB1C-RELTNFAIP3KIAA1109SH2B3RGS1TAGAPTNFRSF14TNFSF14LPPTJP1PTPRKARHGAP31C1orf106
Genes (15): ARHGAP31, BLTP1, IL12A, IL21, INAVA, LPP, NFKB1, PTPRK, RGS1, SH2B3, TAGAP, TJP1, TNFAIP3, TNFRSF14, TNFSF14
